Paper: PMC11231185
Gene lists read by software from the paper's tables and supplementary files (Rummagene). Names were converted to human gene symbols, whatever the organism studied; row order is not kept.

Column: 41598_2024_Article_66088.nxml-Table_1-Symbol
Genes (28): AKR7A2, ALDOB, AOC1, CDH17, CHGA, CLCA1, CPS1, DDC, DEFA6, EMILIN1, FABP1, FABP2, FABP6, GPA33, IFNAR2, ITLN1, KRT20, LGALS2, MEP1A, MYO1A, NTS, REG3A, RETNLB, SI, TFF3, TJP3, VIL1, XDH

Column: 41598_2024_Article_66088.nxml-Table_2-Symbol
Genes (29): CASQ2, CDK5RAP1, CHI3L1, CNDP1, CRYM, DGKG, DUOX1, EFEMP2, EGFLAM, FAM180B, FBLN5, FHL1, GNG7, HPSE2, KLHL41, MMP7, MPP2, MYL2, NCCRP1, PCP4, PI16, PTGIS, RASL12, S100A2, SBSPON, SRL, TGM2, TNNI3, TRIM29

Column: 41598_2024_66088_MOESM1_ESM.xlsx-Overexpressed_in_Entero-grafted-Symbol
Genes (250): ABCB4, ACOT7, ACOX1, ACSL5, ACSS2, AGR3, AHCYL2, AKR1C1, AKR7A2, AKR7L, ALDH18A1, ALDH1A1, ALDOB, ANXA13, AOC1, ARFIP2, ATP1A1, ATP1B1, B3GNT3, B3GNT7, BACE2, BCL2L15, CA12, CA13, CALML4, CAMSAP3, CASP6, CASP7, CDH17, CDK1, CGN, CHGA, CKMT1B, CLCA1, CLDN7, CORO2A, CPD, CPS1, CRYL1, CTH, CYP27A1, CYP2S1, CYP3A5, CYP4F3, DAP3, DCTPP1, DDC, DDX21, DECR2, DEFA6, DGAT1, DHX32, DPEP1, DUOX2, ELAPOR1, EMILIN1, ENPEP, ENTPD5, EPCAM, EPHX2, EPS8L3, ERAP2, FABP1, FABP2, FABP6, FBP2, FDX1, FEN1, GALE, GALNT3, GALNT5, GBA3, GDA, GFPT1, GIPC2, GK, GMDS, GNE, GOLIM4, GOLM1, GPA33, GPAT3, GPD1, GZMA, HEPH, HK2, HKDC1, HMGB2, HMGCS1, HMOX1, HPDL, HSD11B2, HSPD1, IFNAR2, IGF2BP2, ITGA6, ITGB4, ITLN1, KCTD14, KIAA0319L, KRT20, LGALS2, LRPPRC, LRRC19, LSS, MCM2, MCM3, MCM4, MCM5, MCM6, MEP1A, MEP1B, MINPP1, MOGAT2, MRPL1, MRPL10, MRPL11, MRPL12, MRPL13, MRPL14, MRPL15, MRPL16, MRPL17, MRPL19, MRPL2, MRPL21, MRPL24, MRPL27, MRPL3, MRPL30, MRPL33, MRPL34, MRPL37, MRPL38, MRPL4, MRPL41, MRPL42, MRPL43, MRPL45, MRPL46, MRPL47, MRPL48, MRPL49, MRPL50, MRPL53, MRPL54, MRPL9, MRPS10, MRPS11, MRPS12, MRPS18A, MRPS2, MRPS22, MRPS23, MRPS34, MRPS35, MRPS7, MRPS9, MTHFD2, MTTP, MUC13, MYO1A, MYO1D, NANS, NAT1, NCAPD2, NHERF1, NOS1AP, NOXA1, NTS, NUDT12, OAT, OTC, PAFAH2, PCK1, PCK2, PDXDC1, PFKFB2, PHYHIPL, PIGR, PLS1, PLSCR1, PM20D2, PMM2, PPIF, PRSS2, PUS7, PYCARD, RB1, RBFA, RBM47, RBP2, REG1B, REG3A, RETNLB, RETSAT, RHPN2, RPL14, RPL17, RPL19, RPL23A, RPL32, RPL35, RPL36, RPL8, SCGN, SCIN, SDF2L1, SDF4, SDSL, SHTN1, SI, SIRT6, SLC12A2, SLC13A2, SLC25A10, SLC4A7, SLC5A1, SLC71A1, SLIRP, SMC2, SMC4, SMPDL3A, SMYD1, SPC24, SPINT2, ST14, STARD10, STMN1, TCN1, TDP2, TFF3, TJP3, TKFC, TM9SF2, TMIGD1, TMT1B, TNC, TOM1L1, TPK1, TRIR, TTC38, TXNDC5, VIL1, VILL, VNN1, XDH, XRCC5, ZBTB7B, ZG16

Column: 41598_2024_66088_MOESM1_ESM.xlsx-Overexpressed_in_Native-Symbol
Genes (216): A1BG, ABCC4, ABCC9, ABI3BP, ACTN2, ADH4, ADH5, ADH7, ADIRF, AEBP1, AFM, AGT, AGTR2, AHSG, AKT3, ALDH3B1, ANO3, ANTXR2, APCS, APOD, APOH, AQP3, ARHGEF40, BAHCC1, BCAM, BLVRA, C1R, C1RL, C1S, C7, C8B, C8G, C9, CAB39L, CASQ2, CAV1, CCL22, CD34, CD59, CD81, CD99, CDH13, CDK5RAP1, CHI3L1, CLIC4, CLU, CMA1, CNDP1, CNRIP1, CNTN1, COL14A1, COL6A1, COL6A2, COL6A3, COXFA4, CP, CPNE8, CRISP2, CRYM, CST6, CYB5R1, DAG1, DES, DGKG, DUOX1, DYSF, EFEMP1, EFEMP2, EGFLAM, EHD2, EMCN, EMILIN1, ENPP1, ENTPD1, EPDR1, ESYT1, F10, F2, FAM180B, FAP, FBLN1, FBLN5, FBN1, FERMT2, FHL1, FLOT1, GNAI1, GNG7, GPLD1, GPX3, GRB10, GSTM3, HMGN1, HPGDS, HPSE2, HPX, HROB, HSPA12A, HSPB8, IGFALS, IL1RAP, ILK, ITGA1, ITGA5, ITGA7, ITGA8, ITGB5, ITIH1, ITIH2, ITIH4, ITIH5, ITPR1, KANK1, KLHL41, KLKB1, KNG1, KRT15, L3HYPDH, LAMA2, LAMA3, LAMB2, LMCD1, LRP1, LRRN4CL, LUM, MAP1B, MFAP4, MFGE8, MMP7, MOXD1, MPP2, MRC2, MTURN, MUSTN1, MYADM, MYL2, MYO1C, NCCRP1, NEFM, NEGR1, OGN, OLFML1, OLFML3, ORM1, OSBPL1A, P2RY14, PARVA, PAWR, PCOLCE, PCP4, PDGFRB, PGLYRP2, PI16, PLCD3, PLEKHF1, PLG, PLPP3, PODN, POSTN, PPL, PPP1R12B, PRELP, PRKCD, PTGIS, PTMS, PTPRU, PYGM, QPCT, RASL12, RBP1, RBP4, RECK, RHBDF1, RHOB, ROCK1, S100A13, S100A2, S100A6, SAA4, SBSPON, SCARA5, SDK1, SERPINA4, SERPINA6, SERPINA7, SERPINB4, SERPINC1, SERPIND1, SERPINF2, SERPING1, SFXN3, SHBG, SIGLEC1, SLC12A4, SLC14A1, SLITRK6, SNTB1, SORBS1, SORBS2, SPRR1B, SRL, STBD1, STOM, TACSTD2, TGM2, THY1, TMEM119, TNNI3, TNS2, TOP2A, TPBG, TRIM29, TRIP6, VCAM1, VTN, WLS
